Paper: PMC4531200
Gene lists read by software from the paper's tables and supplementary files (Rummagene). Names were converted to human gene symbols, whatever the organism studied; row order is not kept.

Column: JDR2015-613236.pdf-4-Unnamed_1
Genes (25): WFS1 GRK5 SPRY2 KCNQ1 KCNJ11 IRS1 HMGA2 GRB14 MTNR1B LGR5 IGF2BP2 ZBED3 PRC1 ADAMTS9 RASGRP1 ZFAND6 ARAP1 BCL11A FTO TMEM163 THADA SDHAF4 TCF7L2 PAX4 TP53INP1
